Paper: PMC5761729
Source: Rummagene, which extracts columns of genes from supplementary tables. Genes are given as human symbols even where the study used another organism, and not in the table's order.

Column: v1.xml-Table_2-Gene
Genes (9): THSD4, SPATC1L, TAP1, DAPK1, IL12RB1, ART3, SYNC, FOXA1, PDE7A
